Paper: PMC11166458
Source: Rummagene, which extracts columns of genes from supplementary tables. Genes are given as human symbols even where the study used another organism, and not in the table's order.

Column: joces-137-262116-TableS3.xlsx-GE11_Caskin2-GFP_Trap-Unnamed_3
Genes (409): DNAJC10, HSPA5, PSME1, PSMD7, CSK, RPS14, USP10, CDK1, MYL6, ACTR2, S100A4, CD2AP, CNOT12, PSMA3, RPL10A, RPS20, RPS11, CCT7, MPP1, PSMC3, TMPO, FSCN1, DCD, RANBP3, KARS1, TUBGCP2, PSMC6, TUBB, RPS7, RPS18, DSG1, PFKP, ANXA1, CARM1, VIM, WASF1, HK2, NEDD4L, SLC25A3, TUBB4B, RPL9, GMDS, UQCRC1, AIP, DHX15, GRB2, KPNB1, RPL38, EEF2, AMMECR1L, SDHB, RPL12, JUP, PPP2R1A, PDLIM5, CNN3, FASN, SFN, SMAP1, PALM2AKAP2, ARG1, HSPB1, CALCOCO1, YWHAE, CAD, WBP2, G3BP1, LANCL2, NUP155, ECHS1, PABPC4, EMC8, GLIPR2, S100A11, PSMB4, ACO2, HNRNPM, PRDX4, THOP1, SH3BGRL, STRAP, DNAJA1, SLC25A12, HSPH1, THUMPD3, CAPZB, RPL13, UBE2D3, RBBP7, MIF, P4HA1, RAB18, CTTN, KIF5B, FUS, AMPD2, PLEC, PSMC5, EIF3D, DPYSL2, MYH9, RPL7A, STAT3, ABI2, PSMD14, CSNK1D, ALDH2, IGF2BP1, RRBP1, HNRNPK, SF1, RPL8, PCBP2, IMMT, ERP44, RPS10, TNKS, RARS1, CASKIN2, GCLM, SERBP1, VCL, UBXN1, ALDOA, EWSR1, PEF1, TUBB6, PCBP1, YWHAG, CSRP2, TSN, LMNA, CALD1, WDR45B, RBBP4, ACP1, CUL5, NAP1L1, PSMC2, DYNLL1, TNS2, HNRNPF, RPS27L, GNAS, RPS16, PDIA3, P4HB, ABI1, MYOF, RPSA, RPL11, CBX3, RRM1, ATP1A1, PSMD1, CAT, ALDH18A1, S100A8, SPTAN1, ACTN4, RACK1, EPRS1, PKP2, LCN1, KIF22, PSMC4, ENO1, PSMC1, RPS12, COL8A1, RPS27, PABPC1, SLC25A6, SHC1, SAMHD1, CTPS1, RPS28, CORO1C, PLS3, SEC24C, RPL31, DDX41, MCMBP, PHGDH, RPLP2, RPL22, FARSA, CFL1, PSMA5, AHNAK, CCT6A, TCP1, PSMB1, PRDX1, YWHAZ, RPL17, SLC25A4, CTNND1, SEC61B, RBPJ, YBX1, ACLY, ADO, RPL24, PTBP1, INPPL1, RAN, MAPK1, LASP1, VARS1, RPS2, CASP14, CCT3, FLNA, OPA1, MCM5, KHSRP, SERPINB12, SDHA, PGK1, SRPRB, MVP, MRPL14, FLNB, TGM3, AARS1, ZNF207, SERPINH1, CCT5, TAGLN3, LYZ, RPS3, SNRPA1, MCM3, HSP90B1, FXR1, S100A9, PADI3, ATP5F1A, LRRC47, RPS17, CSE1L, HNRNPH1, PTPN11, MTHFD1, TUFM, NPEPPS, HSPA9, KIF2A, G6PD, S100A7, CCT8, CLTC, GSDMA, DLG1, FN3KRP, PELO, PPIA, HSPA4, EEF1G, CYFIP1, DDX6, DSP, PPP2R2A, RPL27, RPL23A, STRN, CAPZA2, RPS21, RPS3A, UBA1, PSMD3, PPP2R5D, TPM3, RPS8, LGALS7, BLMH, IMPDH2, LARS1, CSTA, AHSA1, PCNA, MSH2, PRKAR1A, TGM1, IDH3B, HSPA8, DSC1, CRKL, MAT2A, RTCB, SRP68, HPRT1, GFPT1, ASNS, IQGAP1, ANXA5, HSP90AB1, TAGLN2, LGALS1, RPS24, PKM, EIF4B, TPI1, DDX5, KHDRBS1, PARK7, TUBB3, RPL23, HDLBP, RPL30, EHD1, PSMD2, HNRNPLL, PYGM, TSG101, UBAP2L, UBAP2, GMPS, NUCLEOLIN, TMLHE, IMPA1, RPS15A, LDHA, PSME3, UFC1, RANGAP1, H4C1, PROX1, CKAP4, FABP5, NCKAP1, SERPINB1, TLN1, RPS4X, PDCD6IP, CACYBP, PIP, TXN, NONO, BAG3, TBC1D15, RPS13, RTRAF, CCT2, EEF1D, CTSD, ABCF2, STRN3, AZGP1, SRSF3, PPP1CA, PFN2, SLC25A5, PSMA6, RPS23, DDX17, RPS25, RPS5, CHMP1A, SEC23B, DCLK1, PSME2, ARPC4, VCP, RUVBL2, HSPD1, PSMA2, CAVIN1, NEDD4, PSMD11, RAB14, CNN2, PTBP3, PRDX2, PSMB6, PALLD, GPD2, HNRNPU, ARFGAP1, SERPINB3, RPS19, FARSB, RPL15, SPTBN1, RCC2, UBE2C, BUB3, MAP2K3, SRGAP2, HDAC10, SFPQ, WASF2, HDGF, HDAC6, GAPDH, TXNL1, PAICS, CCT4, COL6A1, NPM1, USP5, NCCRP1, FLNC, PRMT1, EIF4A1, VDAC2, ACTR3, ATP5F1B

Column: joces-137-262116-TableS3.xlsx-HaCaT_Caskin2-GFP_Trap-gene_name
Genes (1645): BAIAP2, POLR2B, HSPG2, PSMD2, LAD1, RCC2, PRKDC, IFRD1, LRPPRC, KRT3, FANCI, VAPA, EXOSC6, SERPINB8, HMGB1, EIF3K, KCTD12, LANCL1, HELLS, GNG12, PELP1, POLR1B, CDA, GMPS, TOMM34, TALDO1, RPL5, H1-5, CRIP2, TUBB2A, EIF4A1, DNAJC9, UTP11, LAMC1, PCYT1A, RPS19, TUBB4B, RPS15, KRT24, UBE2L3, DKC1, PURB, HMGA1, KRT1, GINM1, MRPS34, PIP, PSMB7, LUC7L2, ZC3H14, RANGAP1, CKAP5, REXO4, DNMT1, LARP1, FIP1L1, RPL13A, MAPRE1, PPIB, GFPT1, LIMA1, SERPINB6, KIF4A, DNAJC7, BAG2, FLII, MRTO4, ASPH, KRT16, PSMD11, PRDX5, COPA, VAPB, UBAC2, HEATR1, XAB2, ARL6IP4, NLE1, KPLCE, PPFIA1, RPS10, RAB1A, RPL34, AURKB, UCK2, H2AC25, USP11, SUCLA2, AIMP2, RRP1, AIP, S100A14, RPL39, HAT1, AHCY, BTF3, ERP44, RNH1, DCAF13, CPSF3, UHRF1, CISD1, EIF5B, PSMF1, DNAJB11, HSPB1, PPIL4, PSMD13, MARK2, AP2S1, LYAR, RPS26, TMPO, EWSR1, TNPO1, GNB2, ADRM1, MAPK1, CCDC110, PFKFB2, G3BP1, RBM3, DECR1, SEC24C, UQCRC1, EHD4, WASF2, CALM3, TARS1, ABLIM1, YBX1, HNRNPA2B1, RPL31, DSG3, KPNB1, PYGL, SMARCD2, PYCR2, FLAD1, TIMM23B, PLOD3, NARS1, IDH3A, RBM39, C1QBP, RAB1B, ERLIN1, DSTN, EIF3A, DNAJC13, SNW1, EFTUD2, STAU1, ITIH2, PES1, UPF1, RBMX, EIF3E, RAB7A, APEX1, SAP30BP, RBMS2, LAMA3, MIF, GPD2, ALPP, MORF4L2, SSR4, PSME1, LYPLA2, MMP14, GNAS, NME2, CNN3, RPL29, ARPC1A, HSP90AB1, NOLC1, EFNB1, KIAA1217, LDHA, NHP2, ARPC5, PPIL1, C8orf33, NSA2, CAT, CHERP, CASP14, SACK1H, CAPZA2, ARPC1B, CEP55, USP7, PMPCB, FUBP1, GAPDH, ITGA3, DNPEP, PSMB5, CYCS, FSCN1, SORD, PLPBP, PFN2, HUWE1, GSK3B, DDX6, FN3KRP, BRINP3, CAV1, SRSF1, RPLP0, LGALS7, PCBP2, COL4A2, PUF60, TIMM29, THOC6, DNAJB12, CBFB, ATP5F1A, EDF1, SLC25A1, EIF4G1, HNRNPA0, COPG1, IGF2BP3, YWHAE, RPL27, CLNS1A, RBM10, SLC25A3, TMCO1, PSMB8, PURA, FLG2, NUP160, ARF6, PSMC4, HSPA4, FKBP11, TRIP6, ERO1A, SPIN1, POLR2E, NOB1, ABT1, KRT2, STUB1, TINAGL1, LSM3, PPM1F, SEMG2, PSMD5, EEF1G, ANP32B, ATP5PD, RRP9, RPS14, EXOSC9, SPECC1L, SF3A2, CORO1C, SMAD3, WASF1, KHSRP, WDR1, CKAP4, RUNX1, NOP2, TCP1, BRD1, RPN2, PSMA6, PABPC4, WDR18, ACTR1A, APOD, KRT4, UBA52, SRSF10, KRT84, SAP18, ANP32A, H1-3, SFPQ, KRT78, FGFBP1, SQOR, MTPN, C1orf116, SNRNP200, MBD2, DNAJC19, DRG1, TBC1D2, MYL6, PSMA3, NAMPT, YBX3, H2AZ2, NSFL1C, RPS3A, SGPL1, MYO5A, DHCR24, NXF1, NEDD4L, SERPINB3, OLA1, CSTA, DSG1, DAP3, GNL3, SPATS2L, EIF1AX, MYOF, STK24, ATP1A1, CRIP1, CHMP1A, TOR1AIP1, LACTB, TPI1, TOMM22, RRM2, NUP133, CMSS1, YES1, FLNA, SNRPD3, SART1, CDH13, KPNA4, FEN1, S100A6, NCLN, SEC61A1, KRT86, RPSA, TUBA4A, RNPEP, KIF14, PREX1, FRG1, COL14A1, KRT85, TTLL4, PSMD1, NOP56, KARS1, POF1B, NUDT21, VRK3, FAT2, LCN1, OAT, TXN, TMA16, SAMM50, PYGB, SERPINB5, EHD2, IMMT, LGALS3, DDX47, EIF2A, PTPRK, MYADM, CCDC9B, LRRFIP2, CDK6, DAZAP1, HNRNPL, RPL15, UBE2A, MAGT1, PSMA1, KRT34, GNAI2, MOGS, GRWD1, ZFR, C3, TRAP1, MYH14, KRT10, APOBEC3D, SNX1, HLA-B, TES, PPP1R12A, TRABD, GPC1, RPRD1B, FARSA, TGFBI, CAPRIN1, ALDOA, RPL6, NRG1, CHAF1B, CLUH, SRP14, TOM1L2, FBXO11, SRSF7, RPL18, CTSD, DOCK7, DHX15, BLMH, APRT, PHAX, BMS1, PSMD6, HNRNPAB, COPB1, U2AF1, PPP1CB, KANK2, PRRC2C, NCBP1, GART, EGFR, HSPA9, UTP14A, MFAP1, RPL19, PGK1, PSMD8, PRMT1, CMAS, ACTR2, TUBA1A, ILF2, EBNA1BP2, RRP7A, DBT, PDF, ELAVL2, FGB, NDUFS1, CSDE1, MVD, CDSN, RPL36A, DDX24, SLC16A1, PXN, DDX54, NIBAN2, RAD21, LSM14B, CIRBP, TOP2B, CNOT12, PSMD12, ALPG, WDR12, SH3GL1, XRN2, RBM17, NUP98, PPP2CB, RAC2, KRT14, ABCF3, UEVLD, CTTN, ANXA11, PSMC3, CFAP20, CPSF6, LSM6, RSL24D1, DSP, CDH3, DNM2, POLR2L, RPL7L1, RRP12, HNRNPUL2, LGALS1, UTP6, TLN1, RPL36, LRRC47, VPS35, THBS1, SLC25A13, ASCC3, SNAP23, LSM7, STAG2, DDOST, H1-2, ANXA2, PPIA, FTSJ3, PSMB4, H2AC21, TKT, RBM8A, TECR, RPS3, LUZP1, UQCC3, MRPL14, PTBP3, BOLA2, DDX1, PRPF6, ACADVL, HDAC1, RIF1, ABI1, DSG2, HNRNPR, PSMB2, AHCTF1, SNX33, ARF4, ARPC4, RANBP1, PRNP, CDC5L, HDAC2, DDX41, ERLIN2, CACYBP, LONP1, TRIM26, TMEM214, PPP1R13L, ZFYVE26, PLK1, KPNA2, KIFC1, KRT80, LAMC2, DDX51, EXOSC4, COX15, PSMB1, RPS15A, MCM6, BRIX1, HSP90B1, PFDN2, CHTOP, MISP, ITGAM, EIF4H, PHGDH, YWHAG, AHNAK, MYO5B, RTRAF, S100A2, PRKRA, SLC7A5, MAT2A, TJP2, URB1, ATP5PB, PAICS, EPRS1, ASNS, RPF2, TUBB, FOXRED1, PDLIM2, USP39, ACBD5, UQCRC2, MYH11, PSME3, NQO1, CNN2, MTAP, TPM2, CRTAP, ALB, TSLIG3B, SNU13, IFI16, H1-10, MAK16, RPL32, PALM3, CRYBG1, OASL, PDLIM1, POLR2H, UQCRQ, PYCR3, THOC1, DLG1, HNRNPUL1, IPO5, POLR2A, TACSTD2, ARGLU1, NOL11, AGPS, SF3B1, PRPF4, PSMD4, GPRC5A, ABCF2, ABCB10, RPL22, SMARCA4, TIAL1, FAM120A, RHOG, DDX5, TRA2A, SUN2, PRKCI, TRIM27, TM9SF2, ITPR3, DDX50, YWHAZ, HMMR, CCT8, TMTC3, PCBP1, SRM, SDC4, ABCD3, EIF2AK2, KRT33A, URB2, DPM1, SHMT2, TRIM29, RPL35A, EPS8L2, NPEPPS, NPM1, WDR36, CRKL, CCT4, EXOSC5, RPN1, PML, ZC3H7A, SRSF2, HMCES, CANX, EIF3D, HNRNPA1, HSPH1, CSNK1A1, FAU, SMARCB1, THOC3, EXOSC10, DBNL, NACA, TRIM32, NDUFS3, RPS5, SERPINH1, FAR1, RPS4X, SNRPE, CENPB, WDR3, NSUN5, UTP18, CSTF3, RRBP1, FCF1, TLN2, SLC25A6, SLC1A3, BCLAF1, SCD, TACO1, CSTF1, ATXN2L, ABI2, ADSL, PSMC1, CNDP2, FN1, OPA1, WDR77, FUBP3, KRT6B, LSG1, UTP15, HNRNPU, ZC3HAV1, KRT13, HP1BP3, PDCD11, RPS18, SSR1, CSRP2, H2AC20, DDX27, TRIM56, MAGOH, DEK, GGCT, KIF2C, DNAJB6, NIFK, RFC2, MYO1C, ACIN1, AFG3L2, ATP5PO, RPL10, EIF3CL, PPP2R1A, RTKN, GANAB, SLFN5, CHLSN, AQR, CCT2, USP5, KIF23, RPS21, CPNE3, MRPS2, GTF3C5, RBM4, PSMD9, HSD17B12, NUP153, AP2B1, CREB1, PFN1, RPL26, PPP2R2A, ERAL1, PHB2, PSAT1, AAAS, TPM3, POLDIP3, RAB5C, H2BC21, EEF1A1, CNP, CALCOCO2, BAZ1B, ANXA1, ACTN4, FBL, EIF4A3, SNRPA1, SLC3A2, CAVIN1, PKM, SRSF6, HADHA, ATP5F1B, PDLIM7, MYL12B, RAB38, PHF5A, TFCP2, PTGES3, NUDT4, BOP1, NOP58, DARS2, CCT7, RRP8, AIFM1, GCLM, EXOSC8, PBK, CCDC47, AIMP1, ANP32E, KRT5, PYCARD, KRT15, BAIAP2L1, CPSF1, VRK2, EIF5A, VCL, TIPRL, EIF4B, IGF2BP2, ILK, DDX23, BCAM, RPS27, AK1, CCT3, RAB18, PPA1, MRPS9, ACTN1, TMEM109, MBOAT7, CYSRT1, RPS25, SLIRP, SFXN3, SND1, MTCH2, YWHAQ, SLC35B2, KIF20B, PPP1R9B, NUP43, APOBEC3F, FH, KRT72, CCN1, NOC4L, MRRF, PSMD3, CDH1, SPTLC1, PDLIM5, MAPK14, PRRC2A, SF1, RRAS2, NCBP2, FABP5, PTBP1, TOMM40, FXR1, SDHA, TNS4, JUP, MTHFD1, H2AX, PARP1, VIM, KRT31, FXR2, EIF6, DHX30, CSTB, GRSF1, CAND1, MYO6, SMARCC1, CPT1A, SLC2A1, RIOX2, RBM14, EIF3B, NAPRT, NKRF, CHEK1, SMN1, AGPAT5, RBFOX2, LAMA5, ATP5MF, PSMC6, HNRNPH2, BZW2, PPP6C, UBE2D3, UBE2I, CAPNS1, HNRNPD, ITGA6, DTX3L, CAPN2, NTPCR, GSR, EIF3G, TPM1, ISOC2, RPL28, SAFB, EPPK1, COIL, POTEE, TOP3B, FKBP8, SERBP1, TUBB6, VPS4B, ABCE1, PNO1, MRPS22, RFC4, ACP1, KRT7, RPA1, MAL2, HOMER3, ITCH, UBE2NL, ADAR, IDH3B, TSLIG3A, ILKAP, LAMTOR1, HSDL2, NOL6, CCAR2, RAE1, PARN, HSP90AA1, SMARCA5, MGST3, TFAP2D, DDX17, EIF4E, MVB12A, UBE2C, SPTAN1, KEAP1, LMNB1, RBM34, CIT, RPL27A, HNRNPK, GMDS, PPP1CC, HSPA14, S100A9, FLG, RCL1, CAVIN3, CFL1, ARF5, CYRIB, CCT5, SRPRB, HCFC1, RFC3, PSMD14, INCENP, DNAJA1, SEC23A, CALML3, THRAP3, CD44, FOXK1, PSMA4, ETFB, GDI2, HDGF, TUBB3, ESYT2, WDR5, CPSF7, S100A11, YIPF5, ATP2C1, TIMM44, TMEM201, ALYREF, POLR1E, RBMS1, RNPS1, IVNS1ABP, FKBP3, ACTB, LEMD2, SEC61B, EEF1B2, MYL9, PLOD1, GLYR1, WDR74, RPL21, IL18, SFXN4, IQCB1, GSN, PRDX1, RRM1, KHDRBS1, KRT8, ABCF1, SNRPA, RPL37A, HMGB2, SNRPD1, WDR75, LRCH3, SDC1, MATN2, AP2A1, PRPF3, SET, DCAF7, EZR, RBM25, RALA, ATP2A2, NUP107, SVIL, RAD51, SSR3, NUDC, SRPK1, TSG101, EDC4, UNC45A, POLR2C, PRMT3, PGAM5, BAG5, VPS4A, MACROH2A1, TXLNA, RHOC, MRPS28, PPIH, NONO, UTP4, CSNK2A1, ZNF326, RPA3, PRPF38A, HNRNPF, CAPN1, COL18A1, ELOC, MAP2K3, ITPK1, MYO1B, CDC20, SLC25A11, RPS13, PSMB6, H4C1, PLS3, KIF20A, RCC1, TARDBP, NAT10, SPTBN1, MYO1D, SON, PSMD7, TWF2, RPL24, POLR1A, RPS20, NOP16, LANCL2, CAD, WARS1, MRPS31, DNTTIP2, NCOA5, UBE2V1, SPOUT1, CDK11A, MCM4, OGT, HSPA2, DYNLL2, G6PD, AZGP1, ATAD3A, TMEM33, DHX9, SUCLG1, MRPS7, FLNB, CSTF2, SCO1, ARF3, COLGALT1, SERPINB2, RPS23, DIDO1, XRCC5, UFC1, ALDH1A3, ARPC2, CSK, KDM2A, PRPF40A, NUP93, CDC73, EIF4G2, LSM2, PNN, PDCD6IP, FASN, PABPN1, SF3A3, BCAS2, TPX2, ACOT9, CTNND1, ZC3HAV1L, RPF1, POLR1C, DYNLL1, TWF1, RPL11, RPS6, SLC25A12, PPAN, TPD52L2, EIF3I, CHD4, CAPZA1, SF3B6, IARS1, SEC16A, MSN, COL17A1, YWHAB, RPS16, SEC23B, BYSL, PRDX2, DDX21, PLRG1, HNRNPH1, SPAG5, PAWR, OTUB1, KRT83, PRDX6, SACK1D, SCAMP3, SNRPB, HSD17B10, SMARCA1, SUN1, RAP1B, RPS2, DDX56, TUBG1, PUM3, DNAJA2, ENO1, ITPA, CHCHD3, SUPT6H, CPOX, EIF2S1, PABPC1, FAF2, SLC25A22, CTPS2, NT5E, HBE1, PPME1, RPA2, NUFIP2, RANBP2, HNRNPA3, TGM3, SH3BGRL2, RPL22L1, GNL2, KRR1, TP53, XRCC6, FMR1, EIF2S2, KRT9, RUVBL1, IBA57, TRA2B, GTPBP1, CDK9, CRNKL1, WBP11, COL7A1, PSMA7, UBA1, SSRP1, MPHOSPH8, PAK2, MOV10, GLUD1, CASKIN2, USP10, TFRC, LARP4, YRDC, DDX10, H2BC12, FUS, CAMK2G, TRIM14, ACLY, MPRIP, HNRNPDL, NAP1L1, KRT18, CAPZB, SFN, ACSL3, MYL6B, PSMA2, PCMT1, DSC3, RPL18A, NDUFA10, MATR3, TAGLN2, RPS6KA4, RPL8, UPP1, YWHAH, MAP4, DDX52, AHSA1, MRPL23, RFC5, CBX5, TRIM25, SLC1A5, FLOT2, ACTR3, RPS12, LYPLA1, SYNCRIP, SRRM2, SNRPC, MRPL11, LRRC59, GATAD2A, HSPA5, SLC25A10, PRPF31, SF3A1, IMPDH2, OXA1L, VDAC2, TBL3, MLF2, TRIM28, PHLDA2, KRT33B, TTLL12, ARPC5L, SRSF11, HPRT1, SLC27A4, NOC2L, ZCCHC3, RPL35, SSBP1, AGRN, GOLGA2, RPL30, RPS11, TNC, UBLCP1, CDCA5, ZFPL1, EIF2S3, ITGB4, EPHA1, ARCN1, DDB1, RAB10, RPS8, KPNA1, HDAC10, TSR1, DAPK3, DSC1, UBE2L6, KPRP, MYO1E, LGALS8, KRT36, DDX18, UBAP2L, PKP3, TMED10, CSRP1, SKP1, CSE1L, MCMBP, STIP1, NUCLEOLIN, PSPC1, SUB1, EMD, DDX20, H1-0, LUC7L3, MCM5, GTF2I, KRT6A, SQSTM1, DHCR7, H3-4, OBSL1, NGDN, H1-4, LASP1, RPL12, SNRPD2, LBR, NDUFS7, YME1L1, CLTC, TTC27, A2M, AP2M1, RBBP7, EEF2, SDHB, FKBP1A, RPL23A, LAMB3, PRPF8, PSMB3, RPL9, RPS19BP1, TWNK, MYD88, HSPA8, CARM1, SREK1, SRSF5, SERPINB1, SFXN1, UBTF, RPL36AL, PPL, SNRPF, LARP4B, DHX36, NIP7, UQCRFS1, RPL23, NAP1L4, TGM1, CCT6A, CORO1B, HNRNPH3, ATAD3B, NCKAP1, VDAC1, ACTL6A, STRAP, ARPC3, LSM8, KIF2A, GSDMA, PEF1, SNRPG, DNAJA3, CPSF2, ILF3, LPCAT2, RTF2, FLOT1, RBM22, ALDH3A2, G3BP2, ESRP1, U2SURP, SMU1, NSUN2, NRAS, CYFIP1, MRPL19, SAFB2, SRPRA, MCTS1, SF3B2, TFAM, NDUFB4, RPS28, NDUFA13, DUOX1, RALY, TRMT6, RTCB, MITD1, SAE1, EXOSC7, PRPF19, GOLGA5, ITGB1, PSMC2, PAXX, SERPINB12, SYNE2, CLU, YEATS4, TK1, UBE2M, THEM6, UGDH, RAB14, CYP1B1, RPL7A, NOSIP, GEMIN4, SMC1A, PWP2, RPL3, SNRNP70, LMO7, RPL38, DDX49, ATP5MG, DNAJC11, TPM4, RACK1, TRPM1, RUVBL2, COPS2, SMTN, RACGAP1, CARS1, VCP, PYGM, RMDN3, LEMD3, EIF5, IPO4, ANXA8, ARHGEF2, ELAVL1, ISOC1, ZC3H15, NOL7, SLX9, LYZ, HADHB, DDX46, PUM1, VRK1, LMNB2, IK, SRRT, LAS1L, ACTA1, AK2, NUP155, TAP2, CTPS1, CD109, PRC1, GTPBP4, MYBBP1A, TRIR, LTV1, DUT, LLGL1, TOP1, LMNA, RBBP4, SRSF3, HDLBP, EIF3F, TMED4, STAT1, MYH10, SOX15, IQGAP1, GIPC1, AAR2, RRP1B, ZC3H11A, HACD3, TAF15, DCTPP1, RCN2, TMEM43, RPS7, RPS24, PA2G4, PPFIBP1, CDC42, CTDSPL2, PSMC5, KRT17, MTDH, TP63, EMG1, RPL13, HBA1, SRSF9, PRKAA1, YTHDF2, HLA-A, SMARCE1, THOC2, TXNDC5, TUFM, CSNK1E, IMP4, RPS17, BUB3, HSD17B4, ABCG2, TAP1, PKP1, PPP1R18, SF3B3, WDR43, UBXN1, NCCRP1, ATP6V1A, EFHD2, PARK7, P3H2, KRT20, RPL7, TJP1, FARSB, SNRNP40, TMED7, CSNK1D, COASY, PHB1, RAN, SNX18, DHX8, EIF3L, SLC25A5, MTREX, MT-CO2, TOP2A, HSPD1, GSTP1, DDX39B, RP9, DARS1, PLCB3, RRS1, KRT19, CDCA8, KIF5B, SRP54, SMC3, MCM3, EEF1D, PAK1IP1, C11orf98, HNRNPC, HSPA1B, SACK1B, RAC1, NLRP2, RRP15, RPLP2, MYO18A, GRB2, APOBEC3C, TUBB4A, KDM1A, PPP1CA, MKI67, WDR46, DDX3X, SAMD9, AKAP8, MCM7, IPO7, S100A10, PDIA3, PCNA, PSME2, DPF2, BANF1, SNRPB2, SERPINC1, KRT77, CWC25, NIPSNAP1, CTNNB1, PACSIN3, TFB1M, CS, MYH9, ARHGDIA, GAR1, TCOF1, OAS3, LSM12, RSL1D1, STT3A, SUPT5H, ARG1, S100A8, CYC1, HRNR, CDK1, PKP2, TMOD3, RPL17, ALDH7A1, MTA2, RARS1, MRPS27, C1QTNF3, SMC2, TIMMDC1, POLR1F, ANLN, PRPF38B, RAB13, UACA, DCD, RPS9, PRMT5, PGLS, TUBA1C, HNRNPM, U2AF2, RPL14, CBX3, RPL10A, PSMA5, PRDX3, PGAM1, NUMA1, SNX9, CTNNA1, EHD1, VASP, GNB1L, SUPT16H, ATP5F1C, GNAI3, STARD7, PLEC, CC2D1A, SF3B4, IMP3, RPL4, PRPS2

Column: joces-137-262116-TableS4.xlsx-Cos7_GFP-Trap-Unnamed_3
Genes (351): CASKIN2, TGM5, SMAP1, CPNE7, RTCB, MGMT, CAPN1, PCBP1, IDH3B, LANCL1, FLNB, RCC2, IMMT, RPN1, AMOTL2, EEF2, SERPINB5, EPRS1, KPRP, SERPINB1, LAMP1, TYMP, SKP1, PNP, CDSN, HSP90AB1, TUFM, HSDL2, ARG1, LGALS7, MYD88, HSD17B4, ACTN4, DSTN, LGALS1, EFHD2, TOLLIP, RPL7, ERP44, CSK, ATP5F1B, TAGLN2, PSMC5, IVL, DARS1, PKM, NUCLEOLIN, SSR4, YWHAE, SCGB1D2, DNPEP, CTPS1, TUBB8, RPS28, HSPH1, NONO, SERPINB8, ALDOA, CST6, PHGDH, HNRNPM, DDX17, DSP, MAT2A, PFN2, NCK2, CAT, CASP14, ALDOC, SERPINH1, LYPLA2, PDIA6, CCT5, NCKAP1, PPIA, HSPB1, MIF, HDAC6, MYL6, CSTB, CHMP1A, LCN2, POF1B, HNRNPF, CRABP2, S100A7, ME1, CPA4, PDCD6IP, FUS, ABI1, S100A16, TOMM40, PSMA3, GOLGA4, GAPDH, VCP, CCT8, LCN1, RAPH1, RPL11, BOLA2, MAP2K3, HSD17B10, ZG16B, AIFM2, PHB2, S100A11, RPL22, PFN1, ACADM, JUP, PUF60, EIF6, YWHAB, DSC3, DSG1, CTSD, MCM3, SEC23A, PLD3, LTF, SERPINB12, EZR, ACTG1, TKT, PARK7, DSC1, TPI1, TALDO1, IQGAP1, H4C1, HSPA9, OPA1, PSMC3, PCNA, YWHAZ, RARS1, HSPA8, TUBA4A, RNH1, PSMB1, PGLS, LDHA, PSMD11, EEF1G, PHB1, ACTB, GM2A, PDIA3, S100A8, ENO1, ATP5F1C, ZC3HAV1L, HNRNPU, CTTN, SERPINB6, MSN, UBA1, APOD, PSMC4, PLS3, BUB3, KRT6B, PPL, MUCL1, HSPA5, PGK1, STRAP, HBA1, PELO, GLUL, RPS14, CKAP4, GGCT, PEBP1, GSR, SLC25A5, CARM1, RACK1, P4HB, KIF2C, SQOR, PRDX1, RPL12, BLMH, HSPD1, PYGM, RPS19, TXN, RPL30, VIM, STAT1, DCD, RPS3, PTBP1, ANXA4, RAN, PIGR, DDX1, TUBB4B, TGM3, PLEC, CREG1, SHC1, PSME3, FLNC, PSMC2, PPP2R1A, DNAJA1, YWHAQ, ANXA1, DBI, LMNA, SYNCRIP, CTSV, EVPL, RAB14, GSDMA, RPLP2, RPS20, CAPZA1, SMR3B, BDH1, GGH, ATP5F1A, ANXA8L1, SNRPA1, FLNA, NCCRP1, TUBA1C, FARSA, ASAH1, CHMP2B, RPSA, CNN2, CLTC, SIAH1, GPX4, AIMP1, PSMD9, GART, SFN, DDX5, TPM4, EPPK1, PSMA6, SBSN, WDR45B, RAB21, CLU, GSTP1, IDE, ALDH9A1, CCT2, SERPINB2, PSMB4, PKP1, CALML5, HNRNPC, TSG101, SERPINB3, HPRT1, CCT6A, CNN3, KHSRP, GTF2I, RAB7A, MTAP, SERPINB4, EIF4A1, RPS11, CAPZB, CAPZA2, FABP5, NPM1, SDHA, S100A14, PCBP2, CBR1, PSMA4, PSMA5, EIF4E, POLDIP2, SFPQ, PRR4, ECM1, VDAC1, HBB, CYFIP1, TUBB, VDAC2, PSMC1, SERPINA12, HSP90AA1, RPS7, PSMC6, FASN, HNRNPH1, A2ML1, PSMA2, LANCL2, GOLGA5, FARSB, CALCOCO1, ASPRV1, TGM1, PABPC1, AZGP1, TRIM32, VCL, RPL38, CSTA, WASF2, MDH2, TF, TPP1, PSMD2, AHNAK, EEF1E1, PAICS, MYH9, CRKL, PSMB3, PIP, GCLM, PSMB5, PSMB6, NAP1L1, MYH14, TUBA1B, ANXA7, HNRNPK, HAL, LYZ, KARS1, DYNLL1, PSMB2, PRDX2, G6PD, PSMA1, ATP6V1A, STRN, AHCY, DCAF10, NACA, PCMT1, S100A9, CAPG, CALML3, CFL1
